Paper: PMC2873479
Source: Rummagene, which extracts columns of genes from supplementary tables. Genes are given as human symbols even where the study used another organism, and not in the table's order.

Column: 1471-2164-11-274.nxml--SNR
Caption: relationships among these genes, we summarize the neighbourhood genes and bridge genes in Table **9**  The gene-gene interaction among identified leukemia genesTCF3CST3SPTAN1ZYXHOXA9CD79ATCRACD63MPOIL18CD33-
Genes (9): COL4A6, HPN, TARP, ANGPT1, S100A4, RBP1, NELL2, PTGDS, GSTM1

Column: 1471-2164-11-274.nxml--t-TEST
Genes (7): LAMP2, DCK, SNRPD1, PRPF18, GTF2E2, MSH2, PRKCI

Column: 1471-2164-11-274.nxml--LSD; 1471-2164-11-274.nxml--t-Test
Genes (8): DOP1B, UCK2, RACK1, IGBP1, CASP3, PDIA5, LPIN1, CAV2

Column: 1471-2164-11-274.nxml--TNoM
Genes (6): LIPE, KLHDC10, PFKL, CD68, BTG2, EIF4A1

Column: 1471-2164-11-274.nxml--MDMR
Genes (7): ICA1, UAP1, KLK3, AGR2, HPN, PDIA5, FBP1

Column: 1471-2164-11-274.nxml--WEPO
Genes (8): MYL6, KLK3, ACTG2, NF2, SERPING1, FLNA, PTGDS, CLU

Column: 1471-2164-11-274.nxml--RFGS
Genes (9): XBP1, ALCAM, HPN, HSPA8, PTGDS, AGR2, NELL2, CLU, SERPINF1

Column: 1471-2164-11-274.nxml--SVST; 1471-2164-11-274.nxml--Gene_Name
Genes (13): ANGPT1, PTGDS, SERBP1, HPN, GSTM1, RBP1, DIO2, COL4A6, S100A4, TARP, TNFSF10, NELL2, LMO3

Column: 1471-2164-11-274.nxml--Biologically_relevant
Genes (15): CD33, SPTAN1, ZYX, PSMB9, CD63, STOM, CCND3, TRA, CD79A, CST3, IL18, MARCKSL1, HOXA9, MPO, TCF3

Column: 1471-2164-11-274.nxml--Bridge_gene_between
Genes (9): HSPA5, TES, CREBBP, CASP3, ACTB, PTPN6, SRC, ATXN1, NEDD9

Column: 1471-2164-11-274.nxml--Biologically_relevant_1
Genes (11): IL18, TCF3, CD63, HOXA9, TRA, CST3, SPTAN1, ZYX, CD79A, MPO, CD33
